Paper: PMC2674255
Gene lists read by software from the paper's tables and supplementary files (Rummagene). Names were converted to human gene symbols, whatever the organism studied; row order is not kept.

Column: v2.xml-Table_1-Human_gene
Genes (7): OLIG2 NKX2-2 GLI1 GLI2 GAPDH GLI3 SHH

Column: v2.xml-Table_2-Antibody
Genes (6): MBP MNX1 GFAP NKX2-2 OLIG2 CSPG4
